Paper: PMC8080727
Source: Rummagene, which extracts columns of genes from supplementary tables. Genes are given as human symbols even where the study used another organism, and not in the table's order.

Column: 41419_2021_3695_MOESM9_ESM.xlsx-S2_Mutations_in_RC-K8-Table_S2_Mutations_identified_in_RC-K8_cell_line_B_Benign_D_Damage
Caption: and NFKBIA, and transcription factors important for B-cell development (IKZF1 and IKZF3) (Supplementary Table **S2**)  Table S2
Genes (377): NME8, FAM193B, ZNF329, ROBO4, ACTG1, ZP4, SDHD, PITX3, ZNF608, USP37, RAD23B, NKAIN4, ZNF142, ZNF257, TP63, SYNCRIP, SUCNR1, RTL1, GIGYF1, RRP1, BORCS5, KRT36, HECW2, NCOA7, ADGRB3, CPS1, ASB2, C21orf91, WWP1, SLC10A1, POM121L2, CHST9, KIF13B, TMEM223, PP2D1, MICALL2, INPPL1, SACK1G, PTPRZ1, HSP90AA1, EML6, NHERF4, PROS1, WDR43, CYB561A3, NF1, FAXC, ATN1, SLC46A3, PPARGC1A, CD24, CEP350, MUC3A, DSP, TJP1, SVEP1, DNAH14, ZNF841, GRIN2A, KIAA1755, PLEKHO1, HAUS6, KCNJ1, LTBP2, POU2F2, RAD51B, NUDT7, SIX4, ITGA9, H2AC17, CACNA1E, DMXL1, WDR5, ZNF230, LRFN1, TNFAIP3, CDCA5, CNOT2, VAV2, RELN, TG, MANSC1, PTGS2, TRAK1, KPRP, EGFLAM, FANCA, PIK3AP1, OBSL1, SLITRK5, RBP1, KLK9, JADE2, ACAD10, BAHCC1, LNX2, KLK12, TP73, DGKI, ZNF534, PAPOLA, H4C16, MPL, H3C8, PCDH10, EDRF1, LRP2, HSPB8, LCT, SRSF11, DOCK2, ACSL6, SYNPO2, BMPR2, HEATR6, CHI3L1, SAMD15, CLCNKA, TMBIM1, PLIN4, CC2D2B, ZNF726, PRDX4, TRABD2B, INTS7, COL24A1, ETV5, PDE4D, PCDH7, PKD1, LRRC24, GMNN, WFDC3, ZFR, NSD1, CDH8, XRCC6, TMED4, EXTL2, MROH2A, NOS1AP, ACACA, SLC25A33, PLXNA4, PARD3B, CNN3, ST6GAL1, PML, CDC40, STK32B, MAD1L1, SSX2IP, G3BP1, INPP5K, SERPINA1, NUCLEOLIN, ELP1, TMEM254, SUMF2, ACTB, PCLO, TACC1, TMEM68, TRAPPC6A, NXNL2, STOX1, TLL1, IKZF1, ABCC8, H2BC12, CHAMP1, CAMKK2, LRIG3, CALR, SGK1, C1QTNF2, AIFM2, DOT1L, ATP2A1, MICOS10, ZNF519, ANKRD50, MRPS31, ZNF593, PPIL4, GRN, MRPL58, ARMC5, AKAP9, FAM135A, ZNF776, PIP5KL1, UBALD2, ESAM, ZFP36, TSHZ3, MUC19, OR2L8, CELA1, CARMIL1, LMLN, NFKBIA, GIT1, MUC6, PROKR1, PFDN4, ABRAXAS1, AGTPBP1, LAMA1, RPL4, DMRTB1, IKZF3, ASH1L, NUPR2, PHF13, PRMT7, GPAA1, ZFYVE9, MUC16, WDR89, TCEA3, LPCAT1, TRIM28, PCDHGA3, PCDHA3, H2BC18, PAN2, ELMO3, TCIRG1, SETD1A, INTS2, ZDHHC11, ELAVL2, RABGAP1, ZNF573, RAB37, SACK1F, FLRT3, FMN2, GPR45, BBS1, VMP1, ATP6V0E2, CCDC116, ETNPPL, SLC5A3, CIMIP1, ZNF735, ERLEC1, LMBRD2, C1orf226, NXN, DUSP2, SERPINA4, ABCG5, SHANK1, RECQL, PRAMEF1, ANO6, EVC2, H4C5, MEIOB, DHX38, CD300LG, TXNDC2, UNC80, CASC3, PTPRK, ALS2, ANKRD17, TDRD6, AIMP1, TECRL, MXRA5, GRIK2, ASPHD2, PABPC3, CNTRL, CACFD1, KLF4, ADAT1, OR1L8, SLC4A5, CACNG8, TRIB1, GARIN5B, COL7A1, ART1, NFX1, ZNF714, PXK, PTPN21, RPL15, RAB44, HNRNPU, ACTL6B, SMPD4, PDX1, SOX7, LRRTM4, TCTN1, ZNF888, ALPK3, RYR3, CSRP2, NRXN1, RBP3, CSN2, ADGRL3, PNLIPRP3, FNBP1L, H4C12, ALKAL2, CLIP2, KDM6B, LTBP3, FFAR1, GNRH2, SEC14L5, EIF4A2, SYNDIG1, ARHGEF11, CFAP97D1, NTF3, HECTD4, PRSS36, ACTRT3, TMEM167A, LHX5, CXCR2, PRRX1, TNRC18, ZNF708, SI, MEP1A, VOPP1, PDPN, PCDHB12, NPR2, CCDC14, PIK3C2G, SYT15, NNMT, OR51B4, MED12L, CREB3L2, ATP2C1, EPB41L3, KRTAP5-7, RAD9A, TRIM38, OXER1, TFF2, PTPN14, CRHBP, NRCAM, MKRN3, EEA1, SGO2, ADAM32, TEF, RAD21, CMBL, PAQR3, RAP1GAP, ZNF112, GPLD1, PTGER1, ZFP36L1, MYO1F, RIPK3, SSC5D, KCNK7, DCDC1, MRGPRX2, RBBP5, OR52K2
